Gene lists read by software from the paper's tables and supplementary files (Rummagene). Names were converted to human gene symbols, whatever the organism studied; row order is not kept.

Genes (15): ARHGAP11A, CDCP2, CFAP410, CREB1, DECR2, DERL1, ERMN, GGT1, GPAM, IDI2, OCEL1, PAK4, PLAAT2, PLAAT4, TTC5
Column: v1.xml-Table_3-Symbol

Paper: PMC4467460
